Paper: PMC12374836
Source: Rummagene, which extracts columns of genes from supplementary tables. Genes are given as human symbols even where the study used another organism, and not in the table's order.

Column: ijbsv21p5097s1.pdf-1-Gene_Symbol
Genes (38): SRC, NFS1, HSF1, RB1, ATF4, MUC1, FTMT, AKR1C2, ENPP2, HMOX1, SCD, SLC40A1, AKR1C1, GCLC, NQO1, GPX4, AKR1C3, HELLS, TP53, TP63, FTH1, SLC7A11, SQSTM1, HSPA5, PML, CISD2, CDKN1A, STAT3, HSPB1, MT1G, SLC3A2, FADS2, VDAC2, FH, MTOR, FANCD2, CISD1, NFE2L2

Column: ijbsv21p5097s1.pdf-2-CBS
Genes (41): PRDX6, PARK7, JUN, FZD7, CD44, GCH1, PLIN2, PROM2, NT5DC2, FTL, SREBF1, P4HB, TMBIM4, ISCU, CAV1, OTUB1, BCAT2, FXN, CHMP6, AIFM2, DAZAP1, NF2, CHMP5, SESN2, LAMP2, HCAR1, PLA2G6, SIRT3, ACSL3, PIK3CA, RPTOR, CA9, SLC16A1, HIF1A, NR4A1, BRD4, BMAL1, PIR, SREBF2, ZFP36, RRM2

Column: ijbsv21p5097s1.pdf-3-SUV39H1
Genes (41): RELA, BRD3, BRDT, IDH2, TF, KDM3B, TFAP2A, PANX2, PPP1R13L, ARF6, SIAH2, PRKAA2, NR5A2, MTF1, ACOT1, VDR, PARP1, USP35, NCOA3, NOS2, BRD2, STK11, ATF2, GLRX5, AHCY, TFAM, ALDH3A2, COPZ1, PRDX1, CDH1, CP, NEDD4, PARP2, DECR1, NUPR1, GDF15, NEDD4L, ABHD12, PPARA, AR, FNDC5

Column: ijbsv21p5097s1.pdf-4-PARP3
Genes (40): BEX1, CREB5, PARP4, CHMP1A, MGST1, AKT1S1, SIRT6, SIRT1, TFRC, SRSF9, TXN, KIF20A, FABP4, MPC1, PARP14, PARP11, CREB3, ETV4, CREB1, MLST8, CAMKK2, PARP15, PDSS2, TYRO3, ECH1, TMSB4X, GOT1, TMSB4Y, PARP12, ASAH2, SOX2, PARP8, PARP10, VCP, PARP16, KDM4A, PARP6, RBMS1, PARP9, SENP1

Column: ijbsv21p5097s1.pdf-5-PROK2
Genes (27): MS4A15, MEF2C, GSTM1, EZH2, FURIN, RICTOR, IL6, PRR5, PDK4, MAPKAP1, CISD3, ADAMTS13, CDC25A, USP11, DHODH, PTPN18, TRIB2, ABCC5, RARRES2, PPARD, SMPD1, SIRT2, GALNT14, KLHDC3, G6PD, ENO3, LCN2

Column: ijbsv21p5097s1.pdf-7-qRT-PCR_Primers
Genes (19): AKR1C2, IRF9, GAPDH, EIF2AK2, ACSL4, COL1A2, AKR1C3, IRF3, FN1, COL1A1, AKR1C1, ISG15, ADIPOQ, MX1, FTH1, FTL, COL3A1, MX2, GPX4

Column: ijbsv21p5097s1.pdf-8-OAS1
Genes (6): PLIN1, SLC7A11, SLC3A2, OAS2, TFRC, SLC40A1
